Source: Rummagene, which extracts columns of genes from supplementary tables. Genes are given as human symbols even where the study used another organism, and not in the table's order.

Genes (818): A1BG AAMDC AARS1 ABCF3 ABL2 ABO ACBD4 ACE ACP1 ACP6 ACSS2 ADA ADA2 ADAM9 ADAMTS13 ADAMTS5 ADGRE2 ADGRF5 ADGRL3 ADM AFAP1L1 AGO1 AHSG AKR1A1 AKT2 ALDH5A1 ALDOA ALPI ALPP ANG ANXA13 ANXA4 AOC1 AOC3 AP2B1 APOD APOL1 APOL2 APOL3 APOM AREG ARFGAP2 ARFIP1 ARG1 ARHGAP45 ARHGAP5 ARMC3 ARRB1 ARRDC5 ARSA ART4 ASAH2 ASAP2 ASPH ASPSCR1 ATE1 ATIC ATP1B1 ATP6V1C1 AUH AXIN2 B3GAT1 B3GNT8 B4GALT6 BAG2 BAMBI BCAM BCAP29 BCDIN3D BCL2 BCL2L2 BCL7A BHMT2 BIRC2 BPIFA2 BPIFB1 BRF1 BST1 BTN2A2 BTN3A2 BTN3A3 C15orf40 C19orf53 C1QC C1QTNF1 C1QTNF9 C1S C7 C9 CA2 CAMK1 CAMLG CARD9 CASP10 CATIP CAV2 CBLC CBLN1 CBLN2 CBR3 CCDC107 CCDC126 CCDC24 CCDC69 CCL14 CCL15 CCL18 CCL23 CCL8 CCNE1 CCNYL1 CD109 CD209 CD27 CD300A CD33 CD36 CD5 CD68 CD72 CD86 CD8A CDA CDC25A CDC37 CDH11 CDH17 CDH20 CDH5 CDK2AP1 CDON CELA1 CEP20 CES3 CFHR1 CFHR2 CFHR4 CFHR5 CHI3L1 CHIT1 CHMP2B CLDN1 CLEC12A CLEC4C CLPSL1 CNMD CNTN2 CNTN6 CNTNAP2 COASY COL23A1 COL2A1 COL6A1 COL6A2 COMMD10 COMMD7 COMMD9 COMT COPS2 COPS7B CPA4 CPB2 CPN2 CPNE1 CPPED1 CPQ CPXM1 CRELD1 CREM CRHBP CRIPT CRIPTO CRISP2 CRTAC1 CRTAM CSF2RB CSNK2A1 CST7 CTBP1 CTF1 CTSB CTSC CTSH CTSS CXCL10 CYB5R2 CYLD CYP3A4 DAP DBNDD2 DCAF5 DCUN1D5 DDX46 DEPP1 DES DHFR DHRS9 DIPK1C DKK2 DMC1 DNAJC30 DNM2 DPEP2 DPP7 DSG4 DUS2 DUSP18 DYNC1LI2 DYNLRB1 EBI3 ECI2 ECRG4 EEF1B2 EFNA2 EHBP1 EIF5 EMILIN3 ENGASE ENPP5 ENPP7 ENTPD5 EOLA1 EPHA1 EPHA4 ERAP1 ERAP2 ERLEC1 ERP29 ETV7 F2 F7 FABP2 FAM151A FAM174A FAM177A1 FAM3B FAM3D FASLG FBLN7 FCGR2B FCGR3A FCGR3B FCGRT FCN1 FCN2 FCN3 FCRL3 FCRLB FETUB FGL1 FHIP2A FKBP6 FKBP7 FLNA FLRT3 FLT3LG FN3K FOLR3 FOXO1 FREM1 FTHL17 FTMT FUCA1 FUT3 FUT5 FUT7 FUT8 G3BP2 G6PD GADD45GIP1 GALK1 GALNT14 GALNT4 GAS2 GCA GCNT4 GEM GFRAL GGT5 GHR GHRL GLCE GLDN GLT8D1 GMPR GNG11 GNLY GNPTG GOLM1 GOT2 GP6 GPC1 GPC5 GPD1 GPI GPNMB GPR37 GREM1 GRN GSK3A GSTM1 GSTM4 GSTO1 GSTT1 GSTZ1 GTF2A2 GTPBP10 GXYLT1 GZMB GZMM H6PD HAVCR2 HBB HBQ1 HBZ HCLS1 HERC5 HGFAC HIBCH HLA-C HLA-DQA2 HMGB2 HMGN1 HNRNPLL HP HPGDS HPX HRAS HRG HS2ST1 HS6ST2 HSD17B11 HSDL2 HSF2BP HSP90B1 HSPB1 HSPB3 HSPBP1 HYAL4 ICAM1 ICAM5 IDUA IER3 IFNAR1 IGF2R IHH IL10RA IL10RB IL15RA IL16 IL17RA IL17RD IL18 IL18BP IL18R1 IL1R2 IL1RAP IL23R IL26 IL27RA IL31 IL33R IL3RA IL6R IL6ST IMMP2L ING4 INHBC INIP IRF3 ISG15 ISLR2 ITGA5 ITIH1 ITIH2 ITIH3 ITIH4 ITPA ITPK1 ITPKC JAKMIP3 JAML JPT1 KAT5 KATNAL1 KCNA10 KCNAB3 KCNE3 KCTD15 KIAA1549L KIR2DL1 KIR2DL5A KIRREL1 KLB KLHL40 KLK10 KLK11 KLK3 KLK7 KLRB1 KLRC3 KRT14 KYAT1 KYNU LAIR1 LAMA3 LCT LDLR LECT2 LEFTY2 LEPR LGALS4 LGALS9 LHCGR LILRA1 LILRA2 LILRA3 LILRA6 LILRB1 LILRB2 LILRB3 LILRB5 LIMD2 LIPN LMO4 LRFN4 LRIG1 LRP11 LRP1B LRRC32 LRRN1 LRRTM1 LTK LY6D LY75 LYPLAL1 LYZL2 LZTFL1 MACO1 MAEA MAN1B1 MAN2B2 MANBA MANEA MANSC4 MAPKAPK5 MAST4 MATK MATN3 MBD1 MBL2 MDGA1 MEIS2 MERTK METAP1D METTL2B MGAT3 MGMT MIA MICA MICB MICOS10 MICU2 MLN MMAB MMP3 MMP8 MOB4 MORF4L1 MRC1 MREG MRPL32 MRPL34 MSMB MST1 MSX2 MTAP MTHFS MTMR1 MTMR6 MTUS2 MUC1 MUSTN1 MVK MYL12A MYL7 MYOC MYRF MYZAP NAAA NABP1 NAGLU NAPG NARF NCAM2 NDEL1 NDRG4 NDUFB11 NDUFS4 NECAP2 NECTIN2 NEFL NELFE NFKBID NHP2 NID2 NKIRAS1 NMT2 NOS3 NOTCH1 NPFF NPNT NQO1 NRG1 NRXN1 NRXN2 NT5C3A NTN1 NTNG1 NUDCD2 NUDT14 NUDT2 NUDT9 OGN OLFM2 OTOR OTULIN OXSM PAFAH1B2 PAGR1 PALM PALMD PARK7 PCBP2 PCDH10 PCDH12 PCDHGA1 PCDHGC3 PCLAF PCOLCE PCOLCE2 PCSK1 PCSK7 PCYT1A PDCD1LG2 PDCL3 PDE6H PDGFRB PDIA3 PDIA5 PDLIM4 PFKFB3 PGLS PGLYRP2 PGRMC2 PHGDH PIK3IP1 PILRA PIR PLA2R1 PLAUR PLTP PLXDC1 PLXNB2 PLXNC1 PLXND1 PMS2 PNLIPRP1 PNLIPRP2 PNPO PODXL2 POFUT1 POFUT3 PON2 POU2AF1 PPARG PPIC PPM1G PPP2R5A PPT1 PRAME PRDX1 PRG3 PRKRA PRLR PRNP PROC PROCR PRRX1 PRSS3 PRTN3 PSG3 PSG4 PSG5 PSMB5 PSMC3 PSMD9 PSME1 PTGFRN PTGR1 PTPN11 PTPRJ PYGB PZP QDPR QSOX2 RAB11B RAB13 RAB14 RAB3D RAB5A RABEPK RAC2 RAET1L RAG1 RAPGEF5 RARRES1 RBL2 RBMS1 RCAN3 RCVRN RDH12 REG1B REG3G REPS2 RETN RETNLB RGS16 RGS19 RIPPLY3 RNASE3 RNASE6 RNF24 RNF43 ROBO4 ROCK2 RPIA RPS6KA1 RPS6KB1 RTN4R RTP4 RWDD1 S100A11 S100A13 S100A8 S100A9 SAA1 SAA2 SAA4 SAR1A SAR1B SCARF1 SCN3B SCP2D1 SCRN3 SDF2 SDHAF2 SELE SELENOF SELL SEMA3E SEMA5A SEMA5B SEPTIN5 SERPINA10 SERPINA12 SERPINA6 SERPINB9 SERPIND1 SERPINF1 SERPING1 SEZ6L2 SFRP5 SFTPD SH3GL3 SH3PXD2B SHC1 SHMT1 SIGIRR SIGLEC11 SIGLEC12 SIGLEC15 SIGLEC6 SIGLEC8 SIGLEC9 SIRPA SIRPB1 SIRT6 SLAMF7 SLAMF9 SLC26A5 SLC35G2 SLC3A2 SLC6A14 SMAD1 SMIM9 SNIP1 SNRPF SNUPN SNX11 SNX27 SOCS3 SOD2 SPAG11A SPANXN4 SPARCL1 SPART SPATA20 SPATA46 SPC25 SPINK2 SPINK6 SPINT1 SPINT2 SPINT3 SPON1 SSMEM1 ST3GAL6 ST6GAL2 ST8SIA1 STAT1 STAT5B STYX SULT1A1 SULT1A3 SULT1B1 SYAP1 SYK TAPBP TAPBPL TBC1D20 TBCA TCN1 TCN2 TCP11 TEK TENM2 TEX29 TGFBI TGFBR1 THBS2 THEM4 TIAL1 TIE1 TIMM13 TIMP3 TK1 TLDC2 TLR3 TMEM119 TMEM132A TMEM190 TMEM38B TMEM59L TMPRSS11D TMPRSS5 TMPRSS6 TNC TNF TNXB TP53I3 TPP2 TPSB2 TREM1 TREM2 TRH TRIM5 TSPEAR TSR3 TST TSTD1 TTC1 TTC33 TTPAL TXNDC12 TXNL4B UAP1 UBA6 UBB UBE2Q1 UBE4A UBQLN4 UGT1A1 UGT1A6 UGT2B15 ULBP2 ULBP3 UMOD UNC119B UNG USP11 USP22 VANGL1 VAPB VCX VEGFA VEGFD VNN2 VPS29 VSTM1 VSTM4 VTN WAS WDR48 WFDC1 WFDC10A WFIKKN2 WNT10B WNT7A WWOX XPO5 YY1 ZNF334 ZNF560 ZNF69 ZSWIM7 ZW10 ZYX
Column: 41467_2025_62463_MOESM3_ESM.xlsx-SupplementaryData8-Unnamed_13

Genes (490): A1BG ABO ACAP2 ACE ACP1 ACP6 ACSS1 ADA2 ADAM9 ADAMTS5 ADGRE5 ADGRF5 ADGRL2 AFAP1 AFF3 AGPAT1 AGRN AHSG AKNA ALPK3 ALPP ANG ANKMY1 ANO5 ANO6 ANXA4 AOC1 APEH APOC2 APOE APOL1 APOL2 APOL3 AQP10 ARHGEF10L ARID1B ARPIN ARSA ART4 ASAH2 ASIC1 ASPM ASTN2 ATE1 ATIC ATP13A5 ATP7B ATXN2L B3GAT1 BCL7A BECN1 BPIFA2 BPIFB4 BSN BST1 BTN2A2 BTN3A1 BTN3A2 C19orf33 C1QB C1QTNF9 C1RL C1S C2 C7 C9 CAAP1 CACNA1C CASZ1 CBLIF CBR3 CBX1 CCDC88C CCL16 CCL18 CCL23 CCL8 CD109 CD163L1 CD300A CD33 CD34 CD68 CD86 CDH11 CDON CELSR2 CELSR3 CENPP CFAP161 CFH CHI3L1 CHIT1 CHSY3 CLEC12A CLEC4G CLMN CNTN2 CNTN4 COL6A1 COMMD10 CPA4 CPB2 CPNE1 CPQ CPT1C CPXM1 CRISP2 CRTAC1 CRTAM CSF2RB CSMD1 CSNK1G2 CTNND2 CTSC CTSH CTSS CYB5R2 DAG1 DDR2 DDTL DENND1A DGKI DLG2 DMAC2 DOCK3 DOCK7 DPP6 DPP7 DXO EBI3 ECM1 EGLN3 EHMT2 ELMOD1 EMC3 EMILIN3 ENGASE ENPP4 ENPP7 ENTPD5 EPHA1 EPHA8 ERAP1 ERAP2 ERBB2 ERBB4 ERG ERICH6B EXOC4 F12 F5 F7 FAM151A FAM177A1 FAM3B FAM3D FANCA FBLN7 FCGR2A FCGR2B FCGR3A FCGRT FCN2 FCN3 FCRL3 FCRL5 FCRLB FDFT1 FGL1 FILIP1L FKBP5 FN3K FNDC3B FOLR3 FREM1 FTCD FUCA1 FUCA2 FUT2 FUT3 FUT6 GABRB3 GALNT14 GAS2 GAS7 GDAP1 GHR GLCE GMPR GNG11 GNPTG GOLM1 GOT2 GP6 GPATCH1 GPC1 GPC5 GPLD1 GPX1 GRIN2B GSTM2 GSTO1 GSTZ1 GTF2H1 GZMB H6PD HAVCR2 HECW1 HGFAC HIBCH HLA-B HLA-C HLA-DOB HLA-DRB1 HNMT HRG HS2ST1 HSDL2 HYDIN ICAM5 IDUA IFNAR1 IGF2BP1 IGF2R IL15RA IL17RA IL17RD IL18R1 IL1R2 IL1RAP IL33R IL6R IL6ST INHBC INPP4B INTS4 IQSEC1 IRGC ITGA4 ITIH1 ITIH2 ITIH3 ITIH4 ITPKB JAK2 KALRN KANK1 KCNIP4 KIAA1549L KIF24 KIR3DL1 KIRREL3 KLB KLHL36 KLK10 KLK7 KRT24 KSR1 KYNU LBP LEFTY1 LEPR LGALS4 LILRA1 LILRA6 LILRB2 LILRB3 LILRB4 LILRB5 LIPF LIPN LRIG1 LRP11 LRRC2 LRRTM3 LY75 MACROD2 MALRD1 MALSU1 MAN2B2 MANSC4 MAVS MBL2 MDGA1 MDGA2 MERTK MGMT MIA MICA MICAL3 MICB MKLN1 MLN MOCOS MPZL3 MREG MRI1 MSANTD1 MSMB MTERF4 MTRES1 MTUS2 MYBL2 MYO1D MYOC NAAA NALCN NBEA NCAM2 NFAT5 NFIC NID2 NLGN1 NPNT NTN1 NUDT9 NUMA1 NUP37 NUSAP1 OR8B8 OR9Q1 P2RX3 PAK6 PCSK1 PCSK7 PDCD1LG2 PDE10A PDE4D PDGFRB PDIA5 PFN4 PGLYRP2 PIK3C2G PILRA PIP5K1C PITPNC1 PKIG PLA2G6 PLAUR PLPPR5 PLXDC2 PLXNA4 PLXNB2 PLXNC1 PMFBP1 PNLIPRP1 PNLIPRP2 POC1B PON1 PPIC PPP4R4 PPT1 PRAMEF17 PRMT8 PROCR PRRC2A PRSS3 PRTN3 PSG5 PSKH1 PTGFRN PTGR1 PTPN4 PTPRD PTPRH PTPRJ PWP2 PZP QDPR RAB11FIP4 RAB3C RAET1L RALBP1 RARB RARRES1 RASAL2 RASAL3 RASGEF1C RBFOX1 RBFOX3 RETN RFT1 RFX3 RGS12 RGS6 RHBDL3 RHOA RNASE3 RNASE6 RNF6 RTP4 RUVBL2 S100Z SAA1 SBNO2 SCARF1 SCN3B SCUBE1 SELL SEMA3C SEMA3E SEMA5A SEMA5B SEPTIN11 SERPINB9 SERPING1 SGPP2 SGTA SH3PXD2B SHMT1 SIGLEC11 SIGLEC12 SIGLEC6 SIGLEC9 SIRPA SIRPB1 SLAMF7 SLC4A11 SLC9A8 SLC9B1 SMARCA2 SMYD4 SNAPC4 SNUPN SORCS2 SPARCL1 SPINK2 SPINT1 SPON1 SPTLC2 ST3GAL6 STARD5 STIMATE SURF2 SYN3 SYNDIG1L SYT7 TAPBPL TCHHL1 TCN2 TERB1 TESK2 TFAP2B THBS2 THEM4 THSD7B TIGD4 TIMP2 TLE2 TLN2 TLR3 TMEM132A TMEM132B TMEM190 TNC TNRC6A TOP6BL TPSAB1 TREM2 TRHDE TRIM3 TRIM50 TRPC7 TSLIG3A TSTD1 TTC17 TYRO3 UBE3B UGT1A6 ULK4 UNC79 UQCC6 VPS37D VPS52 VSTM1 VTN VWF WDHD1 WDR35 WFDC1 WFIKKN2 WHR1 WWOX ZBTB41 ZFHX3 ZFYVE27 ZNF335 ZNF483 ZNF577
Column: 41467_2025_62463_MOESM3_ESM.xlsx-SupplementaryData8-Unnamed_19

Genes (2164): A1BG A1CF A2M A2ML1 A4GALT AAGAB AAMDC AARSD1 ABCF3 ABHD5 ABLIM3 ABO ABR ACAA1 ACAD8 ACADL ACADM ACAN ACAT2 ACBD4 ACBD6 ACE ACHE ACOT12 ACP1 ACP2 ACP5 ACP6 ACSS2 ACTMAP ACVRL1 ACYP1 ACYP2 ADA ADA2 ADAM11 ADAM15 ADAM22 ADAM23 ADAMTS13 ADAMTS5 ADAMTSL1 ADGRB3 ADGRD1 ADGRE2 ADGRE5 ADGRF1 ADGRF5 ADGRG1 ADGRL3 ADH1C ADH5 ADH6 ADH7 ADIPOQ ADM AFM AGA AGAP2 AGER AGFG2 AGGF1 AGO1 AGRN AGRP AGT AGXT AHSG AIF1L AIFM1 AIM2 AIPL1 AK4 AKAP7 AKR1A1 AKR1B1 AKR1C4 AKR7A3 AKT1 AKT2 ALCAM ALDH3A1 ALDH5A1 ALG2 ALKBH3 ALOX15B ALPG ALPI ALPL ALPP AMIGO1 AMPH AMY1A AMY2A AMY2B ANG ANGPT1 ANGPTL1 ANGPTL3 ANGPTL4 ANKRA2 ANKRD16 ANOS1 ANTXR2 ANXA11 ANXA4 AOC1 AOC3 AP1G2 APBB2 APCS APLN APOA2 APOA5 APOBEC2 APOC3 APOD APOE APOH APOL1 APOL2 APOL3 APOM APTX ARAF ARC ARF1 ARF6 ARFGAP1 ARFIP1 ARHGAP26 ARHGAP30 ARHGEF2 ARL1 ARL11 ARL3 ARL5B ARMC10 ARMC3 ARPC3 ARSB ARSK ART3 ART4 ASAH1 ASAH2 ASAP2 ASB8 ASCC1 ASIP ASPH ASPN ASPSCR1 ATE1 ATF6 ATF6B ATIC ATL3 ATP1B2 ATP4B ATRN ATXN10 ATXN3 AUH AURKB AXIN2 AZGP1 B2M B3GALT2 B3GALT5 B3GAT1 B3GAT3 B3GLCT B3GNT2 B3GNT4 B3GNT8 B4GALT1 B4GALT2 B4GALT6 BAGE3 BAMBI BATF3 BCAM BCAN BCAT2 BCCIP BCDIN3D BCHE BCL2L11 BCL7A BDH2 BEGAIN BGN BICD1 BIN1 BIRC2 BIRC5 BIRC7 BMP3 BMP4 BMP5 BMP6 BMP7 BMP8B BMPER BNIP3 BOC BOLA1 BPI BPIFA1 BPIFA2 BPIFB1 BPNT2 BPTF BRAF BRF1 BST1 BTC BTD BTG1 BTG2 BTN2A2 BTN3A2 BTN3A3 BTNL8 BZW2 C10orf105 C11orf68 C11orf87 C12orf76 C14orf180 C14orf93 C15orf40 C19orf53 C1GALT1C1 C1QC C1QL1 C1QL2 C1QTNF1 C1QTNF4 C1QTNF5 C1QTNF9 C1R C1RL C1S C1orf162 C1orf56 C2 C20orf173 C2orf66 C3orf18 C4BPA C5 C5orf46 C6 C7 C8G C9 CA1 CA10 CA13 CA4 CA6 CA8 CAB39L CABP5 CACNA2D3 CACYBP CALB1 CALCB CALCR CAMK1 CAMK1D CAMKK1 CAMP CAPG CAPNS1 CARD18 CARTPT CASP4 CASS4 CASTOR1 CAT CBFB CBL CBLIF CBLN1 CBLN2 CBLN4 CBR1 CBR3 CBX3 CBX5 CCDC107 CCDC126 CCDC134 CCDC24 CCDC43 CCDC69 CCDC89 CCDC9 CCL11 CCL14 CCL15 CCL16 CCL17 CCL18 CCL19 CCL21 CCL22 CCL23 CCL25 CCL3 CCL3L1 CCL4L1 CCL5 CCL7 CCL8 CCN3 CCN4 CCN5 CCN6 CCNB2 CCNH CCNYL1 CCPG1 CD109 CD14 CD163 CD177 CD200 CD200R1 CD200R1L CD209 CD226 CD27 CD274 CD28 CD300A CD300C CD300E CD300LG CD33 CD36 CD3E CD46 CD48 CD5 CD55 CD58 CD5L CD68 CD7 CD72 CD81 CD82 CD8A CD9 CD96 CD99L2 CDA CDC25A CDC25B CDC42BPA CDCP1 CDH11 CDH12 CDH13 CDH17 CDH20 CDH23 CDH3 CDH5 CDH7 CDHR1 CDHR3 CDK20 CDK5RAP3 CDKL2 CDNF CDON CDSN CEACAM4 CEACAM7 CELA1 CEMIP2 CEP20 CEP43 CES1 CES3 CFB CFH CFHR1 CFHR2 CFHR4 CFHR5 CFI CFL1 CFP CGREF1 CHCHD7 CHD1L CHEK1 CHFR CHI3L1 CHIT1 CHL1 CHMP1A CHMP2B CHMP4A CHMP6 CHRDL2 CHST11 CHST12 CHST15 CHST9 CKMT1A CLCA1 CLCA2 CLDN1 CLEC10A CLEC11A CLEC12A CLEC1B CLEC3B CLEC4A CLEC4C CLEC4D CLEC4G CLIC3 CLIC5 CLMP CLN5 CLNK CLPS CLPSL1 CLSTN2 CLUL1 CLYBL CMTM4 CMTR1 CNDP1 CNMD CNN2 CNPY3 CNPY4 CNRIP1 CNTFR CNTN1 CNTN2 CNTN3 CNTN4 CNTN5 CNTN6 CNTNAP2 COA4 COASY COCH COL10A1 COL11A2 COL15A1 COL18A1 COL1A1 COL2A1 COL3A1 COL6A1 COL6A2 COLEC10 COLEC11 COLEC12 COLGALT1 COMMD10 COMT COMTD1 COPB2 COPS2 COPS7B COPS8 COQ6 COX6C COXFA4L3 CPA1 CPA2 CPA4 CPB1 CPB2 CPE CPN2 CPNE1 CPNE6 CPOX CPPED1 CPQ CPT1B CPTP CPVL CPXM1 CPZ CR1 CRABP1 CREB3L4 CREBBP CREBZF CREG1 CRELD1 CRHBP CRIPT CRIPTO CRISP2 CRISPLD2 CRKL CRLF1 CRNN CROT CRP CRTAC1 CRTAM CRYGC CRYZ CRYZL1 CSDC2 CSF1 CSF1R CSF2RB CSF3 CSGALNACT2 CSMD1 CSNK1G2 CSNK2A2 CST1 CST2 CST3 CST4 CST5 CST6 CST7 CST8 CSTB CSTPP1 CTAG1A CTF1 CTNNA1 CTNNB1 CTRB1 CTRB2 CTSA CTSB CTSC CTSE CTSF CTSH CTSS CTSV CTSZ CUL9 CUTA CUZD1 CXCL1 CXCL10 CXCL11 CXCL16 CXCL3 CXCL6 CYB5D2 CYB5R2 CYB5R4 CYBC1 CYP2C19 CYP3A4 DAG1 DAP DARS2 DBI DBNDD2 DBNL DCAF11 DCC DCLK1 DCPS DCUN1D1 DCUN1D2 DCUN1D5 DDAH1 DDR1 DDT DDX23 DDX46 DEAF1 DECR2 DEFA1 DEFA3 DEFB1 DEPP1 DHFR DHH DHODH DHRS11 DHRS9 DHX38 DHX58 DHX8 DIAPH1 DIPK1C DKK1 DKK2 DKK3 DKK4 DLGAP4 DLK1 DLK2 DLL3 DLST DMBT1 DMC1 DMKN DNAJB11 DNAJB14 DNAJB4 DNAJB9 DNAJC10 DNAJC30 DNAJC5B DNM1 DNPH1 DPEP1 DPEP2 DPH5 DPP7 DPT DSC1 DSCAM DSCAML1 DSG2 DSG4 DTD1 DTD2 DTX1 DUSP18 DUSP26 DVL2 DYNLL1 DYNLL2 DYNLRB1 EBAG9 EBI3 ECE1 ECHDC1 ECI2 ECM1 ECRG4 EDA EDAR EDC4 EDN3 EEF1A1 EEF2K EEF2KMT EEIG2 EFEMP1 EFNA1 EFNB3 EGF EGFLAM EGFR EHD3 EIF1AD EIF3G EIF3M EIF4G3 ELAC1 ELAPOR2 ELK3 ELL ELP1 EMC1 EMC4 EMC8 EMILIN3 EML2 ENG ENGASE ENO1 ENPEP ENPP5 ENPP7 ENTPD1 ENTPD5 ENTPD6 ENTREP1 EPHA1 EPHA4 EPHA6 EPHA7 EPHB1 EPHB2 EPHB4 EPHB6 EPOR EPS8L2 EPS8L3 ERAP1 ERAP2 ERLEC1 ERMAP ERMN ERN1 ERO1B ESAM ESD ESM1 ETFA ETS2 ETV7 EVA1C EYA2 F10 F11 F13B F5 F7 F8 FABP1 FABP2 FABP3 FADD FAH FAHD2A FAM151A FAM171B FAM174A FAM177A1 FAM20A FAM20B FAM20C FAM221A FAM221B FAM234B FAM3B FAM3C FAM3D FAM50A FAS FASLG FBL FBLN7 FBXO48 FCER2 FCGR2B FCGR3A FCGR3B FCGRT FCN1 FCN2 FCN3 FCRL1 FCRL3 FCRL4 FCRL6 FCRLB FDCSP FETUB FGB FGF19 FGF2 FGF7 FGFBP1 FGFBP3 FGFRL1 FGL1 FGL2 FHL1 FIS1 FJX1 FKBP1B FKBP5 FKBP6 FKBP7 FLNA FLRT1 FLRT2 FLRT3 FLT1 FLT4 FMO3 FMOD FMR1 FN3K FOLH1 FOLR3 FOXJ2 FOXO1 FREM1 FRZB FSCN1 FTH1 FTMT FUCA1 FUT3 FUT5 FUT8 FUT9 FXYD2 FZD10 GAA GADD45GIP1 GAGE12F GAGE2A GALK1 GALK2 GALNS GALNT11 GALNT14 GALNT16 GALNT4 GALNT9 GAS2 GAS6 GATAD1 GBA1 GBP6 GDA GDF15 GDF5 GDI2 GEM GEMIN7 GFAP GFPT1 GFPT2 GFRA1 GFRA2 GFRAL GGA1 GGH GGT5 GHR GHRL GIMAP4 GIMD1 GIPC2 GKN2 GLCE GLDN GLIPR2 GLRX2 GLT8D1 GLT8D2 GLTPD2 GLUD1 GLUD2 GM2A GMEB2 GMPR GMPR2 GNAI3 GNLY GNMT GNPTG GOLM1 GOLM2 GORAB GP1BA GP5 GP6 GPC1 GPC4 GPC5 GPC6 GPI GPNMB GPR135 GPR37 GPX7 GRAMD1C GRB7 GREM1 GREM2 GRIA4 GRID2 GRIPAP1 GRK2 GRK5 GRN GRP GSK3B GSS GSTA1 GSTA2 GSTA4 GSTM1 GSTM3 GSTM4 GSTM5 GSTO1 GSTP1 GSTT1 GSTT2B GSTZ1 GTF2A2 GTF2E1 GTF2E2 GUK1 GUSB GXYLT1 GZMA GZMB GZMK H6PD HAAO HABP2 HABP4 HACL1 HAGHL HAPLN1 HAPLN4 HAT1 HAVCR1 HAVCR2 HAX1 HBB HBD HBG2 HBQ1 HBZ HCLS1 HDAC6 HDAC8 HDGF HDGFL3 HDHD2 HEBP1 HEMK2 HERC5 HES5 HES6 HEXB HEXIM1 HEY1 HGFAC HHIP HIBCH HID1 HJV HK1 HLA-C HLA-DQA2 HLA-E HMGB3 HMGN1 HNF4A HNMT HNRNPC HNRNPH1 HOMER1 HOMER2 HOMER3 HOXA11 HP HPGD HPGDS HPX HRAS HRG HS2ST1 HS3ST4 HS3ST5 HS6ST1 HSDL2 HSP90B1 HSPA13 HSPA1A HSPA2 HSPA6 HSPB1 HSPG2 HTATIP2 HTN1 HTR6 HYKK HYOU1 IAPP IARS1 IBSP ICAM1 ICAM2 ICAM4 ICAM5 ICOSLG IDI2 IDO1 IDUA IFIT2 IFNA4 IFNA5 IFNAR1 IFRD1 IGDCC4 IGF1R IGF2R IGFBP3 IGFBP6 IGFBP7 IGFLR1 IGLL1 IGSF3 IL10 IL10RA IL10RB IL11RA IL12B IL12RB1 IL13RA1 IL15 IL15RA IL16 IL17RA IL17RB IL17RD IL18R1 IL18RAP IL19 IL1R1 IL1R2 IL1RAP IL1RN IL21 IL22RA1 IL22RA2 IL23R IL25 IL26 IL27RA IL2RG IL31 IL33R IL36R IL3RA IL5RA IL6R IL6ST IMPA1 ING4 INHA INHBB INHBC INIP INPP4B INPP5B INPP5F INSR IRAG1 IRF3 IRF6 ISG15 ISLR2 ITGA2 ITIH1 ITIH2 ITIH3 ITIH5 ITM2A ITPA ITPK1 IVD IZUMO4 JAKMIP3 JAML JDP2 JMJD6 JOSD1 JPH4 JPT1 JPT2 JUP KARS1 KATNAL1 KBTBD11 KCNA10 KCNAB3 KCNMB3 KCNN1 KCTD13 KDR KDSR KERA KHDC1L KHDRBS2 KIAA0040 KIAA0319L KIAA1143 KIAA1549L KIAA2013 KIF16B KIF3A KIF3C KIR2DL2 KIR2DL3 KIR2DL4 KIR2DL5A KIR2DS2 KIR2DS4 KIRREL1 KIRREL2 KISS1 KITLG KL KLB KLHL40 KLK10 KLK11 KLK13 KLK14 KLK7 KLK8 KLKB1 KLRB1 KLRC3 KLRF1 KLRK1 KMO KMT2C KMT2D KMT5C KNG1 KREMEN1 KRT14 KRT16 KRT19 KRT71 KRTAP2-4 KXD1 KYAT1 KYAT3 KYNU L3HYPDH LACC1 LACTB2 LAIR1 LAMA3 LAMA4 LAMC2 LAMTOR3 LARGE1 LCAT LCMT1 LCT LDOC1 LEAP2 LECT2 LEFTY2 LEPR LGALS2 LGALS3 LGALS3BP LGALS4 LGALS7 LGALS9 LGMN LGR4 LHB LHCGR LIFR LILRA1 LILRA2 LILRA3 LILRA4 LILRA5 LILRA6 LILRB1 LILRB2 LILRB3 LILRB4 LILRB5 LIMD1 LIN7A LIPG LIPN LMAN2 LMAN2L LMO3 LMO4 LOC102724197 LOXL3 LPL LPO LRATD2 LRFN1 LRFN4 LRIG1 LRIG3 LRP11 LRP12 LRP1B LRP4 LRP8 LRPAP1 LRRC15 LRRC32 LRRC4 LRRC52 LRRC74A LRRFIP2 LRRK2 LRRN1 LRRTM1 LRRTM4 LRSAM1 LSAMP LSM4 LTK LXN LY75 LY9 LYN LYPD3 LYVE1 LZTFL1 MACROD2 MAEA MAGEA10 MAGEA3 MAGED1 MAGIX MAN1A2 MAN1B1 MAN1C1 MAN2B2 MANBA MANEA MANSC1 MANSC4 MAP1LC3B2 MAP2K2 MAP2K4 MAP4K1 MAP4K5 MAPK1 MAPK10 MAPK14 MAPK3 MAPK6 MAPK8 MAPK9 MAPKAPK2 MAPKAPK5 MAPRE1 MARCKSL1 MARCO MASP1 MAST4 MAT2A MAT2B MATN2 MATN3 MATN4 MAX MBD1 MBL2 MCAM MCL1 MDGA1 MDGA2 MDP1 ME1 MED10 MED11 MED4 MERTK MET METRNL METTL1 METTL24 METTL2B MFAP2 MFGE8 MGA MGAT2 MGAT3 MGAT4B MGMT MGP MIA MICA MICALL2 MICB MICOS10 MIEF1 MIMS1 MINPP1 MIOX MKNK1 MLN MMAB MMP1 MMP10 MMP12 MMP13 MMP3 MMP7 MMP8 MMRN2 MOB4 MOCOS MOG MORF4L2 MPI MPO MPZ MRC1 MRC2 MREG MRI1 MRPL33 MRPL55 MRRF MSMB MSMP MSR1 MST1 MSX2 MTHFS MTMR1 MTMR7 MTPAP MTRF1L MTUS2 MUC1 MUC16 MVB12B MVK MVP MX1 MXRA7 MYCT1 MYL4 MYL7 MYNN MYOC MYOM3 MYORG MYZAP MZT2A NAA10 NAA20 NAA80 NAAA NAALAD2 NAGK NAGLU NAGPA NAIF1 NANP NAP1L4 NAPA NARF NAT1 NAT14 NAXE NCALD NCAM1 NCAM2 NCAN NCBP2 NCF1 NCF2 NCMAP NCOA2 NCOA7 NCR1 NCR3 NDST1 NDUFAF5 NDUFB10 NDUFB11 NDUFB6 NDUFS4 NECAB3 NECTIN1 NEFL NEGR1 NEIL1 NELL1 NEO1 NFASC NFKB1 NFKBID NHERF1 NHLRC2 NHLRC3 NID1 NID2 NIF3L1 NKIRAS1 NME2 NME4 NME7 NMRAL1 NMT2 NOMO2 NOS3 NOTCH1 NPFF NPIPB3 NPNT NPPB NPS NPTX1 NPTXR NPW NPY NQO1 NQO2 NR1H2 NRBP1 NRG1 NRP1 NRP2 NRSN1 NRXN1 NRXN3 NSDHL NT5C NT5C3B NT5DC3 NT5E NTAN1 NTM NTN1 NTN4 NTNG1 NTRK1 NUB1 NUCB1 NUDC NUDT11 NUDT12 NUDT14 NUDT15 NUDT16 NUDT16L1 NUDT2 NUDT9 NVL NXPH1 NXPH2 NXT1 OAF OASL OBP2B OCRL OGN OLA1 OLFM1 OLFM2 OLFML3 OLIG1 OPCML OSCAR OSMR OTOR OTUD3 OTULIN OVCA2 OXSM OXT P4HB PACSIN1 PACSIN2 PADI2 PADI4 PAK6 PALM PALMD PAM PARK7 PCBD2 PCBP3 PCDH10 PCDH12 PCDH17 PCDH9 PCDHGA1 PCDHGC3 PCK2 PCLAF PCOLCE PCOLCE2 PCSK1 PCSK2 PCSK7 PCSK9 PCYOX1 PCYOX1L PCYT1A PDAP1 PDCD1LG2 PDCD5 PDCD6 PDCD6IP PDE5A PDE6H PDGFC PDGFD PDGFRA PDGFRB PDGFRL PDHX PDIA4 PDIA5 PDLIM3 PDLIM4 PDPK1 PDXP PEAR1 PEBP1 PECAM1 PELI2 PENK PET117 PF4V1 PFKM PFN2 PGLS PGLYRP1 PGLYRP2 PGP PGRMC2 PHGDH PHYHIPL PI3 PIGR PIH1D1 PIK3IP1 PILRA PIM1 PIN4 PIP PIR PITPNB PKN1 PLA2G12A PLA2G12B PLA2G2A PLA2G7 PLA2R1 PLAU PLAUR PLCD3 PLCG1 PLD3 PLEK PLEKHA3 PLEKHA4 PLEKHA7 PLG PLTP PLXDC2 PLXNA1 PLXNB2 PLXNC1 PLXND1 PMEL PMPCA PNLIP PNLIPRP1 PNLIPRP2 PNP PNPO POFUT1 POFUT3 POGLUT1 POGLUT3 POMC POMGNT2 POP7 POSTN POU2F1 POU6F1 PPA2 PPARA PPIB PPIC PPIE PPIL1 PPM1B PPM1G PPM1M PPP1R14A PPP1R2 PPP1R42 PPP2R3A PPP3R2 PPP4C PPT1 PRAME PRCP PRDM4 PRDX6 PREP PRIM1 PRKCSH PRKRA PRLH PRLR PRMT1 PROC PROCR PROK2 PROS1 PRRX1 PRSS2 PRSS22 PRSS27 PRSS3 PRSS35 PRSS57 PRSS8 PRTFDC1 PRTG PRTN3 PSAPL1 PSAT1 PSG3 PSG4 PSG5 PSG7 PSG9 PSIP1 PSMB1 PSMB10 PSMB4 PSMB5 PSMB7 PSMD6 PSME1 PTER PTGES2 PTGFRN PTGR1 PTHLH PTK2B PTN PTP4A3 PTPA PTPN4 PTPRJ PTPRR PTPRU PURA PXDN PXYLP1 PYCR2 PYGB PYGL PZP QDPR QPCT QPCTL QRFP QSOX1 QSOX2 RAB14 RAB21 RAB23 RAB26 RAB31 RAB32 RAB35 RAB6B RABEPK RACGAP1 RAD18 RAD51C RAD51D RAET1L RAG1 RALA RAPGEF5 RARRES1 RARRES2 RASA1 RASSF2 RBBP6 RBL2 RBM17 RBM24 RBMS1 RBP1 RBP5 RCAN3 RCN3 RDH12 RDH13 RDH16 REEP2 REG1A REG1B REG3A REG3G RELB RELL1 RELN RELT REM1 REPIN1 RET RETN RETREG1 RFNG RFX5 RGMA RGS16 RHOG RIC8A RIDA RILPL2 RIPPLY3 RLBP1 RMI1 RNASE1 RNASE2 RNASE3 RNASE4 RNASE6 RNASET2 RND1 RNF122 RNF13 RNF146 RNF149 RNF24 RNF25 RNGTT RNPEP ROBO1 ROBO4 ROR1 ROR2 RP9 RPIA RPN1 RPN2 RPS3 RPS6KA1 RPSA RRAS RRM1 RRM2B RSPO1 RSPO3 RTN1 RTN4R RTP4 RUFY1 RWDD1 S100A11 S100A12 S100A13 S100A16 S100A8 SAA1 SAA2 SAA4 SAMD12 SAMM50 SAMSN1 SAR1B SARS2 SAT2 SATB2 SBDS SCARF1 SCARF2 SCG3 SCGB2A1 SCGB3A1 SCN2B SCN3B SCP2D1 SCPEP1 SCRN3 SCUBE1 SCUBE3 SDCBP2 SDF2 SEC13 SECTM1 SEL1L2 SELE SELENOF SELL SELP SEMA3A SEMA3E SEMA3G SEMA4A SEMA4D SEMA5A SEMA5B SEMA6A SEMA6B SEMA6C SEMA6D SEMA7A SEMG1 SEPTIN10 SEPTIN5 SERAC1 SERPINA1 SERPINA10 SERPINA11 SERPINA12 SERPINA3 SERPINA4 SERPINB2 SERPINB3 SERPINB4 SERPINB5 SERPINB8 SERPINB9 SERPIND1 SERPINE2 SERPINF1 SERPINF2 SERPING1 SERPINH1 SFRP2 SFRP4 SFRP5 SFTPB SFTPD SGSH SH3BGRL2 SH3GL3 SH3GLB2 SH3PXD2B SHANK3 SHARPIN SHBG SHMT1 SIGIRR SIGLEC11 SIGLEC12 SIGLEC14 SIGLEC5 SIGLEC6 SIGLEC7 SIGLEC9 SIRAL1 SIRPA SIRPB1 SIRPG SIRT2 SKA1 SLAMF6 SLAMF7 SLC14A2 SLC22A16 SLC25A1 SLC26A11 SLC35G2 SLC3A2 SLC6A14 SLFNL1 SLIT3 SLITRK3 SLITRK6 SLPI SMAD1 SMIM24 SMIM9 SMOC1 SMOC2 SMPD1 SMPDL3A SNAP25 SNIP1 SNRPD3 SNRPF SNUPN SNX11 SNX12 SNX15 SNX16 SNX5 SNX8 SOCS3 SOD2 SORCS2 SP6 SPAG11B SPARCL1 SPATA20 SPATA46 SPATC1L SPC25 SPDEF SPECC1 SPINK1 SPINK2 SPINK4 SPINK6 SPINK7 SPINT1 SPINT2 SPINT3 SPOCK3 SPON1 SPON2 SPP1 SPRN SRA1 SRGN SRPK2 SRXN1 SST ST3GAL1 ST3GAL6 ST6GAL2 ST8SIA1 STAB1 STAC STARD10 STARD5 STAT1 STAT5A STAT6 STIM1 STK10 STK16 STOM STOML1 STOML2 STX10 STX1A STX2 STX7 STXBP6 SULF2 SULT1A1 SULT1B1 SULT1E1 SULT2B1 SUMF1 SUN3 SURF1 SVEP1 SWAP70 SYF2 SYT5 SYTL4 TAC1 TAC4 TACC3 TAF12 TAGLN2 TAPBP TAPBPL TATDN3 TBC1D13 TBC1D25 TBCA TBCE TCAP TCF24 TCL1A TCN1 TCN2 TCP1 TCP11 TCP11L1 TCTN2 TDO2 TECTB TEK TEPSIN TEX29 TEX30 TFF1 TFF3 TFPI TGFB1 TGFBI TGFBR1 THAP4 THBS2 THBS4 THEM4 THG1L THRA THRB THSD1 THY1 TIE1 TIMD4 TIMM10 TIMM10B TIMM13 TIMP3 TIMP4 TIRAP TKFC TLL1 TLR1 TLR10 TLR3 TLR5 TMCC3 TMED10 TMEM106B TMEM132A TMEM132B TMEM132C TMEM132D TMEM154 TMEM190 TMEM225B TMEM38B TMEM52B TMEM87B TMIGD2 TMPRSS11D TMPRSS6 TMX3 TNC TNF TNFAIP6 TNFRSF13C TNFRSF1B TNFSF12 TNFSF14 TNFSF8 TNR TNXB TOM1 TOM1L1 TOR1AIP1 TP53I3 TPI1 TPMT TPP1 TPP2 TPSAB1 TPSB2 TPST1 TPST2 TPT1 TRAF1 TRAPPC2 TREM1 TREM2 TREML1 TREML2 TRH TRIL TRIM28 TRIM40 TRIM5 TRIM54 TRIM55 TRIP10 TRPT1 TRUB1 TSNARE1 TSPEAR TSSC4 TST TSTD1 TTC27 TTC9 TTLL12 TTPAL TWF2 TXNDC12 TXNDC5 TXNL4B TXNRD1 TYMP TYRO3 UBAC1 UBC UBD UBE2D1 UBE2D2 UBE2D3 UBE2J1 UBE2Q1 UBE4A UBL3 UBQLN4 UCHL1 UCMA UGDH UGT1A1 UGT1A6 UGT2A1 UGT2B15 ULBP2 UMOD UNC13D UNG UPP1 UROD UROS USP12 USP21 USP22 USP25 USP30 UST VBP1 VCX VCX3A VEGFA VEGFC VIL1 VIT VMAC VNN2 VPS26A VPS29 VPS4A VPS4B VSIG2 VSIR VSTM1 VSTM4 VTN VWA1 VWA2 VWC2 WARS1 WAS WDR18 WDR48 WFDC1 WFDC3 WFDC5 WFIKKN2 WNT10B WNT5B XCL1 XPO5 XXYLT1 YAE1 YARS2 YWHAQ ZAP70 ZBP1 ZBTB16 ZCCHC17 ZDHHC4 ZFAND1 ZFAND2B ZFP36 ZKSCAN7 ZNF23 ZNF41 ZNF483 ZNRF3 ZPBP ZW10 ZWILCH ZWINT
Column: 41467_2025_62463_MOESM3_ESM.xlsx-SupplementaryData9-Unnamed_13

Paper: PMC12339932 (part 1 of 2)
